Paper: PMC3400363
Source: Rummagene, which extracts columns of genes from supplementary tables. Genes are given as human symbols even where the study used another organism, and not in the table's order.

Column: IJPED2012-195153.nxml--Gene_symbol
Caption: identified genes involved in the developing facial (CN VII) and glossopharyngeal (CN IX) nerves (**Table 3**)  Cranial nerve development and morphogenesis (10−3 < P < 10−2)SEMA3DPLXNA4HOXD3HOXB3BCL2GDNFNRTNPOU4F1POU4F2SLC6A8NOGGLI3CHRNB2CHD7HES1NRP2THRBERBB4MYO5ASALLI
Genes (41): PTK2, HRH3, NTRK2, LEPR, PEX13, DMBX1, LALBA, HCRTR2, GALP, JAK1, GLP1R, GCG, CNR1, TRPM5, GRIN2B, TACR1, NPY2R, FFAR1, SLC27A5, GAD2, TH, PRLH, NPY1R, NKX2-1, HTR1A, GALR3, OPRK1, CCKAR, TRH, PTGER3, CRH, JPH1, IL1RN, GHSR, MCHR1, SLC18A2, POU4F1, PYY, CRHR1, ACE, HTR2C

Column: IJPED2012-195153.nxml--Symbol
Genes (19): CHRNB2, CHD7, SEMA3D, GDNF, POU4F2, PLXNA4, GLI3, ERBB4, SLC6A8, HOXD3, MYO5A, POU4F1, HOXB3, NRP2, NOG, HES1, NRTN, THRB, BCL2
